Paper: PMC11397025
Source: Rummagene, which extracts columns of genes from supplementary tables. Genes are given as human symbols even where the study used another organism, and not in the table's order.

Column: molecules-29-04182.nxml-Table_2-Target
Genes (5): MMP1, IL6, CXCL12, COL1A1, RAC2
